Paper: PMC10117516
Gene lists read by software from the paper's tables and supplementary files (Rummagene). Names were converted to human gene symbols, whatever the organism studied; row order is not kept.

Column: AFHS2204-0648.nxml--Water_Sample
Caption: and found within the acceptable levels of the Directive9. Both parameters are expressed in **Table 1**  Anion concentration level (mg·L-1) measured in the drinking water samples, compared to the Council Directive 98/83/EC9S1S2S3S4S5S6S7S8S9S10S11S12S13S14S15S16S17S18S19S20S21S22S23S24S25S26S27S28S29S30S31S32S33S34Limit Values in Regulatory
Genes (19): RPS19, RPS16, RPS21, RPS15, HTR1E, RPS26, RPS13, PSMD1, RPS28, RPS5, RPS29, RPS20, RPS25, RPS24, RPS17, RPS27, RPS23, RPS18, FAU
